Paper: PMC9040548
Source: Rummagene, which extracts columns of genes from supplementary tables. Genes are given as human symbols even where the study used another organism, and not in the table's order.

Column: pathol-2022-01-3.nxml--Syndrome_disorder
Caption: sequencing (WES) 15. A summary of the most frequent genetic alterations is reported in **Table II**  Gene-defects based syndrome/disorders in VEO-IBDHereditary multiple intestinal atresiaIKBKGADAM17GUCY2CSLC26A3COL7A1IPEX – Immunodysregulation Polyendocrinopathy X-linkedIL10RA, IL10RB, IL10TRIM22LRBA deficiencyCTLA4WASBTKDKC1, RTEL1ZAP70, IL2RG, ADA, CD3γCASP8DOCK8ICOSChronic granulomatous diseaseG6PC3SLC37A4X-linked lymphoproliferative syndrome 2MEFVMVKTrichohepatoenteric syndrome
Genes (16): ADAM17, BTK, CASP8, COL7A1, CTLA4, DOCK8, G6PC3, GUCY2C, ICOS, IKBKG, MEFV, MVK, SLC26A3, SLC37A4, TRIM22, WAS
